Paper: PMC8672524
Source: Rummagene, which extracts columns of genes from supplementary tables. Genes are given as human symbols even where the study used another organism, and not in the table's order.

Column: 12989_2021_437_MOESM1_ESM.xlsx-Fig_3_D_1_Day-Unnamed_4
Caption: cDNA Reverse Transcription Kit (Thermofisher Scientific). cDNA was diluted to a working concentration of **1**  Additional file 1. Raw data values used for generation of heat maps for real time PCR, ELISA, and primer sequences
Genes (5): CALCA, SFTPC, IL13, TSLP, SCGB1A1

Column: 12989_2021_437_MOESM1_ESM.xlsx-Fig_3_D_4_Day-Unnamed_4
Genes (5): TSLP, CALCA, SCGB1A1, IL33, SFTPC
